Paper: PMC7788293
Gene lists read by software from the paper's tables and supplementary files (Rummagene). Names were converted to human gene symbols, whatever the organism studied; row order is not kept.

Column: supplementary_tables_ddaa218.xlsx-S2C_DD_vs_TD_regions-ENSEMBL
Caption: across a single NovaSeq 6000 S4 flow cell (4 lanes) to obtain ~5× coverage (**Supplementary Material, Table S1**)  Click here for additional data file
Genes (1146): AAK1 ABCB7 ABCD1 ABHD17A ABHD2 ABL1 ABLIM1 ACAA2 ACAP3 ACKR3 ACOT11 ACSF2 ACSL4 ACTR1A ACTRT1 ADAM11 ADAM23 ADAMTS2 ADAMTS4 ADARB2 ADCY2 ADCY4 ADGRB1 ADGRL2 ADGRL3 ADRA1D ADRA2C ADSS1 AFAP1 AFDN AGPAT2 AHDC1 AIPL1 AJAP1 AK3 AKAP12 ALG10 ALG10B ALPG ALPK1 ALPL ALX4 AMMECR1 ANAPC10 ANAPC2 ANGPT2 ANGPT4 ANKH ANKRD2 ANKRD30B ANKRD9 ANO3 ANPEP ANXA11 APBA1 APBA2 APBB3 APCDD1 APOBEC1 AQP12A ARAF ARAP3 ARHGAP10 ARHGAP17 ARHGAP28 ARHGAP4 ARHGEF1 ARHGEF7 ARID1B ARID3A ARK2N ARL11 ARMCX2 ARMCX5-GPRASP2 ARRDC1 ARSG ARSJ ARSL ARX ASIC1 ASIC2 ASTN2 ATE1 ATG4A ATM ATP11C ATP1A4 ATP1B4 ATP2B2 ATP2B3 ATP8A2 ATPAF2 AXIN1 AXL B3GNT2 B3GNT7 BAHCC1 BCAS1 BCKDHA BCL11B BCL2 BCL3 BCL9L BCOR BCORL1 BEX3 BHLHE40 BKGD BMERB1 BMX BNIP3 BOP1 BPTF BRINP3 BSPH1 BTLA BZW2 C10orf90 C11orf68 C12orf56 C19orf33 C1GALT1C1 C1QTNF8 C1orf105 C3 CA10 CABP1 CACNA1A CACNA1F CACNA1H CACNA2D3 CACNA2D4 CACNG8 CALN1 CALR CAMP CAPG CAPN15 CAPZA3 CARTPT CASK CASP10 CASZ1 CATSPER3 CBFA2T3 CBLB CBLN2 CBLN3 CCDC149 CCDC177 CCDC187 CCDC33 CCDC62 CCDC88C CCNB3 CCNG1 CCR4 CCR7 CCS CCT8L2 CD177 CD2 CD226 CD3D CD7 CD83 CD8B CD99L2 CDC42EP3 CDH13 CDH24 CDK11A CDK20 CDX4 CEBPE CELA3B CELF4 CELSR1 CENPU CEP104 CES4A CFAP46 CFAP61 CFC1 CHD7 CHIC1 CHRM3 CHST1 CHST15 CHST7 CIITA CIROZ CLCN7 CLDN23 CLDN3 CLIC4 CLIC6 CLIP2 CLMP CMC1 CMC4 CNKSR2 CNR1 CNTNAP1 COA6 COBL COL20A1 COL23A1 COL4A5 COL9A3 COP1 CPAMD8 CPLX1 CPNE6 CPT1A CPT1C CPVL CRACR2A CRB2 CRIPTO CRISPLD2 CRLS1 CSNK2A1 CST7 CTDSPL CTNNB1 CTSC CTSD CTSG CUBN CUX1 CUX2 CWH43 CXCR3 CXXC5 CXorf58 CYB5D2 CYB5R3 CYP2E1 CYP4V2 CYREN CYRIB CYTH1 CYTIP DAB2IP DACH2 DAPK2 DAPK3 DAZAP1 DBX1 DCAF12L1 DCAF8L2 DCAKD DCUN1D4 DDX18 DEFB115 DEGS2 DENND1A DENND2B DENND3 DGCR6 DHFR DHRS4 DIABLO DIO1 DIP2A DIPK1C DISC1 DLG2 DLG3 DLGAP4 DMD DNAAF19 DNAJB13 DNASE1L2 DNMT3A DOCK1 DPEP1 DPYSL3 DSP DTX1 DUSP22 DUSP9 DYNC1LI1 DYNLT3 DYSF DZIP1L E2F8 EDA EDA2R EEIG1 EFNB1 EGLN3 EHD3 ELANE ELF4 EMB EMD EMILIN1 EML3 EMP2 EMSY ENOX2 ENPP6 EPHA3 EPHA6 EPS15L1 ERBB4 ERGIC1 ERGIC3 ERICH1 ESPNL ESYT3 ETS1 ETV3L EVI5L EVL FAAP20 FAM107B FAM133A FAM135B FAM156A FAM171A2 FAM178B FAM20C FAM50B FAM53B FAM9A FAM9B FARS2 FBLN1 FBN3 FBXL17 FBXO15 FBXO5 FCGBP FCGR1A FCGR2A FCHO1 FGD4 FGF12 FGF13 FGF20 FHIP2A FHIT FIBCD1 FIS1 FLYWCH1 FMOD FNBP1 FNDC3B FOXD4L5 FOXK2 FOXO3 FOXP4 FOXQ1 FRAS1 FRG2C FRMPD4 FSTL3 FSTL5 FTL FUT9 FXYD4 FYB1 FZD1 FZD5 FZD7 FZD9 G6PD GAB3 GABRA5 GABRG3 GAGE1 GALNS GALNT17 GATA2 GATA4 GATA5 GCGR GDI1 GEMIN8 GET1-SH3BGR GGTLC1 GIMAP1-GIMAP5 GIMAP4 GLI2 GLIS3 GLOD5 GLRX3 GM2A GNAI1 GNB1L GNG13 GNG4 GNMT GOT2 GPIHBP1 GPR101 GPR12 GPR85 GPRIN3 GRAP2 GRB10 GRB2 GRB7 GRHL1 GRIA3 GRID1 GRK2 GRP GSE1 GSTM2 GSTM5 GTF2I GTF2IRD2B GZMM H2BC3 H4C8 HADHA HAO1 HCFC1 HCN1 HCN2 HDAC4 HDGFL1 HDLBP HECW1 HES2 HESX1 HHIPL1 HIVEP1 HMGB3 HMX1 HOOK2 HOXA3 HOXC4 HPCAL1 HR HS6ST2 HSD17B3 HSPA4 HSPB1 HTR1A HTR2A HTR2C HTRA1 HTRA3 IBA57 ICA1 IFRD1 IGF2BP3 IGSF9B IL13RA1 IL1RAPL1 IL21R IL2RG IL32 IL4R IMPA2 INAVA INF2 INHBB INPP5A INPP5D INS IQCJ-SCHIP1 IRAK3 IRF2 ITGA6 ITGAX ITM2C ITPKB JADE3 JCAD JMJD6 JPH3 KASH5 KAT6A KAT8 KATNIP KCNA3 KCNC1 KCNG2 KCNJ1 KCNJ12 KCNJ18 KCNMB2 KCNQ1 KCNQ4 KCTD1 KIF13A KIF21B KIFAP3 KIRREL3 KLF16 KLHDC7B KLHL11 KLHL29 KLHL34 KLHL42 KLK4 KLK5 KLK8 KLKB1 KMT5A KNDC1 KRABD4 KREMEN2 KRTAP10-6 L3MBTL1 LAMA3 LAMP2 LAPTM5 LBR LDLRAD4 LGALS8 LGR4 LHPP LHX3 LHX6 LHX8 LITAF LMO1 LMTK3 LOC102723553 LPP LRRC28 LRRC32 LRRC4B LSAMP LSM14A LSM7 LSP1 LTBP3 LUC7L2 LY9 LYPD8 LYST LYZL1 LYZL2 LZTS2 MACROD1 MAEA MAFB MAGEC2 MAGED1 MAGEE1 MAMLD1 MAOA MAP3K15 MAP3K8 MAPK4 MAPKAP1 MARCHF2 MAST1 MAST3 MAT1A MAZ MBD3L5 MBP MCF2 MCM10 MECP2 MED13L MED16 MED24 MEIS3 MEST METRNL MGAT5 MID1 MID2 MIDEAS MIF4GD MINAR1 MMP15 MMUT MOGAT2 MORC2 MOSPD2 MPC1 MPEG1 MPHOSPH6 MPL MPO MPP7 MRPL28 MRPS22 MSL3 MSLN MSN MTAP MUC5AC MVB12B MXRA7 MYBPC2 MYH9 MYL3 MYL5 MYMK MYO1D MYO1F NAA40 NAPA NAPG NBDY NBPF11 NBPF12 NCBP2L NCOA7 NCOR2 NDUFA1 NDUFA10 NDUFB11 NEBL NECAB2 NECTIN1 NECTIN2 NELFB NEURL1 NEURL1B NEURL3 NEXMIF NFATC1 NFIB NFIC NFIX NHS NHSL1 NIBAN1 NINJ2 NKAIN1 NKAP NKRF NKX1-1 NLRP3 NLRP8 NMT1 NOC4L NONO NOP58 NOS3 NOSIP NPAS3 NPIPB11 NPIPB6 NR0B1 NRARP NRG1 NRIP1 NSMCE1 NTNG2 NUDT10 NUDT14 NUS1 NXNL2 OAZ1 ODAD3 OLFM1 OR11H1 OR11H12 OR11H6 OR1F1 OR2V2 OR4A47 OR4A5 OR4C13 OR4C46 OR7C2 OSBPL5 OTOF OTUD5 PACSIN2 PADI1 PADI2 PADI4 PAGE4 PALD1 PALM2AKAP2 PANX2 PARVB PATJ PAWR PAX2 PAX7 PBDC1 PC PCDH11X PCDH18 PCDH19 PCGF3 PCNT PCSK1N PDE4A PDGFRA PDHA1 PDIA5 PDK3 PDPK1 PDXK PDZD2 PECAM1 PER3 PERCC1 PF4 PF4V1 PFKFB3 PFKP PGAM2 PGGHG PGK1 PGRMC1 PHF8 PHGDH PIEZO2 PIK3R1 PIK3R5 PILRA PIN4 PIP4K2A PIP5K1C PKD1 PKDREJ PKP3 PLA2G4D PLA2G4E PLCH2 PLEC PLEKHD1 PLEKHF1 PLEKHH3 PLEKHO2 PNLDC1 PNRC1 POF1B POM121L12 POMGNT1 POMP POTEA POTEB3 POU2F2 PPFIA3 PPM1F PPP1R37 PPP1R9A PPP4R3C PQBP1 PRAF2 PRDM16 PRDM5 PRDM8 PREX1 PRF1 PRIM2 PRKCA PRKCD PRKCH PRKG1 PRMT1 PROM1 PRPH2 PRR18 PRR23E PRR5L PRRC1 PRRG3 PRSS16 PRSS22 PSD4 PTAFR PTBP2 PTGS1 PTH PTP4A2 PTPRD PTPRN2 PTPRQ PTPRS PUM1 PVALEF PWWP2B PWWP3A RAB11FIP2 RAB31 RAB33A RAB37 RAB39B RAD50 RAET1L RAI1 RALB RALGAPA2 RALYL RAP2A RAPGEF1 RAPGEF3 RARA RARG RASA3 RASA4B RASGEF1A RASGRP3 RB1 RBFOX1 RBM15B RBM19 RBM33 RBM39 RBM47 RBMX2 RCC1 RCC2 RD3 RELN RETREG1 RFPL4B RGMA RGPD1 RGS6 RHBDD1 RHOG RHOU RIMBP3 RIN3 RIOK1 RIPOR2 RMI2 RNF113A RNF215 ROPN1B ROR2 RP1L1 RPGR RPH3AL RPL36A-HNRNPH2 RPN1 RPS6KA2 RPS6KA3 RPTOR RRAD RRBP1 RREB1 RSPO4 RTKN RTL8C RTN4 RTN4R RUFY4 S100A6 S100A8 S100A9 SAMHD1 SARDH SAT1 SCARA5 SCFD1 SCML2 SCYL3 SDK1 SDK2 SEL1L3 SELENOP SEM1 SEMA5B SEPTIN6 SEPTIN7 SEPTIN9 SERPINE1 SERTAD2 SETBP1 SGSM2 SGSM3 SH3BP2 SH3PXD2A SH3PXD2B SH3RF1 SH3RF3 SHANK2 SHROOM2 SIL1 SIRPD SLC11A1 SLC15A1 SLC16A2 SLC16A7 SLC17A3 SLC19A1 SLC1A3 SLC24A2 SLC25A42 SLC25A43 SLC25A5 SLC25A53 SLC2A14 SLC2A5 SLC2A9 SLC30A8 SLC35F3 SLC35G3 SLC38A10 SLC38A5 SLC39A11 SLC44A2 SLC45A4 SLC71A2 SLC9A3 SLC9A7 SLC9A8 SLCO3A1 SLCO4C1 SLCO5A1 SLITRK6 SMAD2 SMAP2 SMARCA4 SMOC2 SMS SMYD2 SNTB1 SNX12 SORL1 SOX3 SP3 SPACA3 SPACA9 SPANXN4 SPATA13 SPATA19 SPATS2 SPEG SPIDR SPIN2B SPIN4 SPINK8 SPO11 SPOCK3 SPPL2B SPR SPRY4 SPTBN1 SPTLC1 SPTLC2 SRGAP3 SRRM3 SRSF4 SSBP2 SSBP4 SSUH2 STAC STARD13 STARD8 STAT1 STK17A STK26 STK33 STOX2 SUSD4 SV2C SVIL SYCP1 SYF2 SYNDIG1 SYTL4 TAF1 TAF1B TAF7L TAFA5 TARBP1 TASL TASOR TBC1D1 TBC1D14 TBC1D2 TBC1D22A TBCA TBL3 TBX22 TBX3 TCEAL2 TCERG1L TCF7 TDRD12 TDRP TEAD3 TEKT4 TENM1 TENM2 TEX13B TEX36 TGFB1 THTPA TIAM2 TIMM8A TJP2 TLE3 TLX2 TMC1 TMC3 TMEFF2 TMEM14C TMEM164 TMEM184A TMEM200B TMEM204 TMEM239 TMEM255A TMEM255B TMEM47 TMEM59L TMPRSS2 TMTC2 TNFAIP2 TNFAIP3 TNFAIP8 TNFRSF18 TNFRSF1B TNFSF14 TNFSF8 TNMD TNRC6C TOGARAM2 TOMM20 TP53TG3B TPGS1 TPM1 TPSAB1 TPTE TPTE2 TRABD2A TRAP1 TRAPPC10 TRIB2 TRIM49 TRIM49C TRIM64C TRIML2 TRIOBP TRMT10C TRMT9B TRPC5 TRPC6 TRPM4 TSC22D3 TSPAN15 TSPAN4 TSPAN7 TSPAN9 TSPYL2 TTC27 TTC7B TTYH3 TUBA3E TUSC3 TXLNG TXNRD2 UBAC2 UBE2D2 UBE2G2 UBE4B UBIAD1 UBQLN2 ULBP1 UMODL1 UNC5B UNCX UPF3B UPP2 URAD USH1G USP29 USP35 USP36 UTS2R UXS1 UXT VAV2 VMA21 VMA22 VPS36 VPS53 VSIG10L2 VSTM2L VSTM4 WDR11 WDR13 WDR38 WDR53 WDR97 WNK3 WNK4 WNT10A WNT11 WNT5B WWOX XIAP XXYLT1 YPEL2 YTHDF2 YWHAZ ZBTB10 ZBTB16 ZBTB46 ZC3H4 ZC3HAV1 ZDBF2 ZDHHC14 ZEB2 ZFHX3 ZFP36L1 ZIC3 ZIM2 ZKSCAN2 ZMYND8 ZNF112 ZNF124 ZNF182 ZNF184 ZNF185 ZNF267 ZNF281 ZNF282 ZNF354A ZNF449 ZNF468 ZNF541 ZNF57 ZNF629 ZNF630 ZNF709 ZNF714 ZNF716 ZNF718 ZNF789 ZNF844 ZNG1E ZNRF1 ZPBP ZSCAN25 ZSWIM2 ZSWIM4 ZSWIM9 ZWINT ZXDA ZXDB ZXDC

Column: supplementary_tables_ddaa218.xlsx-S2C_DD_vs_TD_regions-geneSymbol
Caption: across a single NovaSeq 6000 S4 flow cell (4 lanes) to obtain ~5× coverage (**Supplementary Material, Table S1**)  Click here for additional data file
Genes (1146): AAK1 ABCB7 ABCD1 ABHD17A ABHD2 ABL1 ABLIM1 ACAA2 ACAP3 ACKR3 ACOT11 ACSF2 ACSL4 ACTR1A ACTRT1 ADAM11 ADAM23 ADAMTS2 ADAMTS4 ADARB2 ADCY2 ADCY4 ADGRB1 ADGRL2 ADGRL3 ADRA1D ADRA2C ADSS1 AFAP1 AFDN AGPAT2 AHDC1 AHRR AIPL1 AJAP1 AK3 AKAP12 ALG10 ALG10B ALPG ALPK1 ALPL ALX4 AMMECR1 ANAPC10 ANAPC2 ANGPT2 ANGPT4 ANKH ANKRD2 ANKRD30B ANKRD9 ANO3 ANPEP ANXA11 APBA1 APBA2 APBB3 APCDD1 APOBEC1 AQP12A ARAF ARAP3 ARHGAP10 ARHGAP17 ARHGAP28 ARHGAP4 ARHGEF7 ARID1B ARID3A ARK2N ARL11 ARMCX2 ARMCX5-GPRASP2 ARRDC1 ARSG ARSJ ARSL ARX ASIC1 ASIC2 ASTN2 ATE1 ATG4A ATM ATP11C ATP1A4 ATP1B4 ATP2B2 ATP2B3 ATP8A2 ATPAF2 AXIN1 AXL B3GNT2 B3GNT7 BAHCC1 BCAS1 BCKDHA BCL11B BCL2 BCL3 BCL9L BCOR BCORL1 BEX3 BHLHE40 BKGD BMERB1 BMX BNIP3 BOP1 BPTF BRINP3 BSPH1 BTLA BZW2 C10orf90 C11orf68 C12orf56 C19orf33 C1GALT1C1 C1QTNF8 C1orf105 C3 CA10 CABP1 CACNA1A CACNA1F CACNA1H CACNA2D3 CACNA2D4 CACNG8 CALN1 CALR CAMP CAPG CAPN15 CAPZA3 CARTPT CASK CASP10 CASZ1 CATSPER3 CBFA2T3 CBLB CBLN2 CBLN3 CCDC149 CCDC177 CCDC187 CCDC33 CCDC62 CCDC88C CCNB3 CCNG1 CCR4 CCR7 CCS CCT8L2 CD177 CD2 CD226 CD3D CD7 CD83 CD8B CD99L2 CDC42EP3 CDH13 CDH24 CDK11A CDK20 CDX4 CEBPE CELA3B CELF4 CELSR1 CENPU CEP104 CES4A CFAP46 CFAP61 CFC1 CHD7 CHIC1 CHRM3 CHST1 CHST15 CHST7 CIITA CIROZ CLCN7 CLDN23 CLDN3 CLIC4 CLIC6 CLIP2 CLMP CMC1 CMC4 CNKSR2 CNR1 CNTNAP1 COA6 COBL COL20A1 COL23A1 COL4A5 COL9A3 COP1 CPAMD8 CPLX1 CPNE6 CPT1A CPT1C CPVL CRACR2A CRB2 CRIPTO CRISPLD2 CRLS1 CSNK2A1 CST7 CTDSPL CTNNB1 CTSC CTSD CTSG CUBN CUX1 CUX2 CWH43 CXCR3 CXXC5 CXorf58 CYB5D2 CYB5R3 CYP2E1 CYP4V2 CYREN CYRIB CYTH1 CYTIP DAB2IP DACH2 DAPK2 DAPK3 DAZAP1 DBX1 DCAF12L1 DCAF8L2 DCAKD DCUN1D4 DDX18 DEFB115 DEGS2 DENND1A DENND2B DENND3 DHFR DHRS4 DIABLO DIO1 DIP2A DIPK1C DISC1 DLG2 DLG3 DLGAP4 DMD DNAAF19 DNAJB13 DNASE1L2 DNMT3A DOCK1 DPEP1 DPYSL3 DSP DTX1 DUSP22 DUSP9 DYNC1LI1 DYNLT3 DYSF DZIP1L E2F8 EDA EDA2R EEIG1 EFNB1 EGLN3 EHD3 ELANE ELF4 EMB EMD EMILIN1 EML3 EMP2 EMSY ENOX2 ENPP6 EPHA3 EPHA6 EPS15L1 ERBB4 ERGIC1 ERGIC3 ERICH1 ESPNL ESYT3 ETS1 ETV3L EVI5L EVL FAAP20 FAM107B FAM133A FAM135B FAM156A FAM171A2 FAM178B FAM20C FAM50B FAM53B FAM9A FAM9B FARS2 FBLN1 FBN3 FBXL17 FBXO15 FBXO5 FCGBP FCGR1A FCGR2A FCHO1 FGD4 FGF12 FGF13 FGF20 FHIP2A FHIT FIBCD1 FIS1 FLYWCH1 FMOD FNBP1 FNDC3B FOXD4L5 FOXK2 FOXO3 FOXP4 FOXQ1 FRAS1 FRG2C FRMPD4 FSTL3 FSTL5 FTL FUT9 FXYD4 FYB1 FZD1 FZD5 FZD7 FZD9 G6PD GAB3 GABRA5 GABRG3 GAGE1 GALNS GALNT17 GATA2 GATA4 GATA5 GCGR GDI1 GEMIN8 GET1-SH3BGR GGTLC1 GIMAP1-GIMAP5 GIMAP4 GLI2 GLIS3 GLOD5 GLRX3 GM2A GNAI1 GNB1L GNG13 GNG4 GNMT GOT2 GPIHBP1 GPR101 GPR12 GPR75-ASB3 GPR85 GPRIN3 GRAP2 GRB10 GRB2 GRB7 GRHL1 GRIA3 GRID1 GRK2 GRP GSE1 GSTM2 GSTM5 GTF2I GTF2IRD2B GZMM H2BC3 H4C8 HADHA HAO1 HCFC1 HCN1 HCN2 HDAC4 HDGFL1 HDLBP HECW1 HES2 HESX1 HHIPL1 HIVEP1 HMGB3 HMX1 HOOK2 HOXA3 HOXC4 HPCAL1 HR HS6ST2 HSD17B3 HSPA4 HSPB1 HTR1A HTR2A HTR2C HTRA1 HTRA3 IBA57 ICA1 IFRD1 IGF2BP3 IGSF9B IL13RA1 IL1RAPL1 IL21R IL2RG IL32 IL4R IMPA2 INAVA INF2 INHBB INPP5A INPP5D INS IQCJ-SCHIP1 IRAK3 IRF2 ITGA6 ITGAX ITM2C ITPKB JADE3 JCAD JMJD6 JPH3 KASH5 KAT6A KAT8 KATNIP KCNA3 KCNC1 KCNG2 KCNJ1 KCNJ12 KCNJ18 KCNMB2 KCNQ1 KCNQ4 KCTD1 KIF13A KIF21B KIFAP3 KIRREL3 KLF16 KLHDC7B KLHL11 KLHL29 KLHL34 KLHL42 KLK4 KLK5 KLK8 KLKB1 KMT5A KNDC1 KRABD4 KREMEN2 KRTAP10-6 L3MBTL1 LAMA3 LAMP2 LAPTM5 LBR LDLRAD4 LGALS8 LGR4 LHPP LHX3 LHX6 LHX8 LITAF LMO1 LMTK3 LPP LRRC28 LRRC32 LRRC4B LSAMP LSM14A LSM7 LSP1 LTBP3 LUC7L2 LY9 LYPD8 LYST LYZL1 LYZL2 LZTS2 MACROD1 MAEA MAFB MAGEC2 MAGED1 MAGEE1 MAMLD1 MAOA MAP3K15 MAP3K8 MAPK4 MAPKAP1 MARCHF2 MAST1 MAST3 MAT1A MAZ MBD3L5 MBP MCF2 MCM10 MECP2 MED13L MED16 MED24 MEIS3 MEST METRNL MGAT5 MID1 MID2 MIDEAS MIF4GD MINAR1 MMP15 MMUT MOGAT2 MORC2 MOSPD2 MPC1 MPEG1 MPHOSPH6 MPL MPO MPP7 MRPL28 MRPS22 MSL3 MSLN MSN MTAP MUC5AC MVB12B MXRA7 MYBPC2 MYH9 MYL3 MYL5 MYMK MYO1D MYO1F NAA40 NAPA NAPG NBDY NBPF11 NBPF12 NCBP2L NCOA7 NCOR2 NDUFA1 NDUFA10 NDUFB11 NEBL NECAB2 NECTIN1 NECTIN2 NELFB NEURL1 NEURL1B NEURL3 NEXMIF NFATC1 NFIB NFIC NFIX NHS NHSL1 NIBAN1 NINJ2 NKAIN1 NKAP NKRF NKX1-1 NLRP3 NLRP8 NMT1 NOC4L NONO NOP58 NOS3 NOSIP NPAS3 NPIPB11 NPIPB6 NR0B1 NRARP NRG1 NRIP1 NSMCE1 NTNG2 NUDT10 NUDT14 NUS1 NXNL2 OAZ1 ODAD3 OLFM1 OR11H1 OR11H12 OR11H6 OR1F1 OR2V2 OR4A47 OR4A5 OR4C13 OR4C46 OR7C2 OSBPL5 OTOF OTUD5 PACSIN2 PADI1 PADI2 PADI4 PAGE4 PALD1 PALM2AKAP2 PANX2 PARVB PATJ PAWR PAX2 PAX7 PBDC1 PC PCDH11X PCDH18 PCDH19 PCGF3 PCNT PCSK1N PDE4A PDGFRA PDHA1 PDIA5 PDK3 PDPK1 PDXK PDZD2 PECAM1 PER3 PERCC1 PF4 PF4V1 PFKFB3 PFKP PGAM2 PGGHG PGK1 PGRMC1 PHF8 PHGDH PIEZO2 PIK3R1 PIK3R5 PILRA PIN4 PIP4K2A PIP5K1C PKD1 PKDREJ PKP3 PLA2G4D PLA2G4E PLCH2 PLEC PLEKHD1 PLEKHF1 PLEKHH3 PLEKHO2 PNLDC1 PNRC1 POF1B POM121L12 POMGNT1 POMP POTEA POTEB3 POU2F2 PPFIA3 PPM1F PPP1R37 PPP1R9A PPP4R3C PQBP1 PRAF2 PRDM16 PRDM5 PRDM8 PREX1 PRF1 PRIM2 PRKCA PRKCD PRKCH PRKG1 PRMT1 PROM1 PRPH2 PRR18 PRR23E PRR5L PRRC1 PRRG3 PRSS16 PRSS22 PSD4 PTAFR PTBP2 PTGS1 PTH PTP4A2 PTPRD PTPRN2 PTPRQ PTPRS PUM1 PVALEF PWWP2B PWWP3A RAB11FIP2 RAB31 RAB33A RAB37 RAB39B RAD50 RAET1L RAI1 RALB RALGAPA2 RALYL RAP2A RAPGEF1 RAPGEF3 RARA RARG RASA3 RASA4B RASGEF1A RASGRP3 RB1 RBFOX1 RBM15B RBM19 RBM33 RBM39 RBM47 RBMX2 RCC1 RCC2 RD3 RELN RETREG1 RFPL4B RGMA RGPD1 RGS6 RHBDD1 RHOG RHOU RIMBP3 RIN3 RIOK1 RIPOR2 RMI2 RNF113A RNF215 ROPN1B ROR2 RP1L1 RPGR RPH3AL RPL36A-HNRNPH2 RPN1 RPS6KA2 RPS6KA3 RPTOR RRAD RRBP1 RREB1 RSPO4 RTKN RTL8C RTN4 RTN4R RUFY4 S100A6 S100A8 S100A9 SAMHD1 SARDH SAT1 SCARA5 SCFD1 SCML2 SCYL3 SDK1 SDK2 SEL1L3 SELENOP SEM1 SEMA5B SEPTIN6 SEPTIN7 SEPTIN9 SERPINE1 SERTAD2 SETBP1 SGSM2 SGSM3 SH3BP2 SH3PXD2A SH3PXD2B SH3RF1 SH3RF3 SHANK2 SHROOM2 SIL1 SIRPD SLC11A1 SLC15A1 SLC16A2 SLC16A7 SLC17A3 SLC19A1 SLC1A3 SLC24A2 SLC25A42 SLC25A43 SLC25A5 SLC25A53 SLC2A14 SLC2A5 SLC2A9 SLC30A8 SLC35F3 SLC35G3 SLC38A10 SLC38A5 SLC39A11 SLC44A2 SLC45A4 SLC71A2 SLC9A3 SLC9A7 SLC9A8 SLCO3A1 SLCO4C1 SLCO5A1 SLITRK6 SMAD2 SMAP2 SMARCA4 SMOC2 SMS SMYD2 SNTB1 SNX12 SOD2 SORL1 SOX3 SP3 SPACA3 SPACA9 SPANXN4 SPATA13 SPATA19 SPATS2 SPEG SPIDR SPIN2B SPIN4 SPINK8 SPO11 SPOCK3 SPPL2B SPR SPRY4 SPTBN1 SPTLC1 SPTLC2 SRGAP3 SRRM3 SRSF4 SSBP2 SSBP4 SSUH2 STAC STARD13 STARD8 STAT1 STK17A STK26 STK33 STOX2 SUSD4 SV2C SVIL SYCP1 SYF2 SYNDIG1 SYTL4 TAF1 TAF1B TAF7L TAFA5 TARBP1 TASL TASOR TBC1D1 TBC1D14 TBC1D2 TBC1D22A TBCA TBL3 TBX22 TBX3 TCEAL2 TCERG1L TCF7 TDRD12 TDRP TEAD3 TEKT4 TENM1 TENM2 TEX13B TEX36 TGFB1 THTPA TIAM2 TIMM8A TJP2 TLE3 TLX2 TMC1 TMC3 TMEFF2 TMEM14C TMEM164 TMEM184A TMEM200B TMEM204 TMEM239 TMEM255A TMEM255B TMEM47 TMEM59L TMPRSS2 TMTC2 TNFAIP2 TNFAIP3 TNFAIP8 TNFRSF18 TNFRSF1B TNFSF14 TNFSF8 TNMD TNRC6C TOGARAM2 TOMM20 TP53TG3B TPGS1 TPM1 TPSAB1 TPTE TPTE2 TRABD2A TRAP1 TRAPPC10 TRIB2 TRIM49 TRIM49C TRIM64C TRIML2 TRIOBP TRMT10C TRMT9B TRPC5 TRPC6 TRPM4 TSC22D3 TSPAN15 TSPAN4 TSPAN7 TSPAN9 TSPYL2 TTC27 TTC7B TTYH3 TUBA3E TUSC3 TXLNG TXNRD2 UBAC2 UBE2D2 UBE2G2 UBE4B UBIAD1 UBQLN2 ULBP1 UMODL1 UNC5B UNCX UPF3B UPP2 URAD USH1G USP29 USP35 USP36 UTS2R UXS1 UXT VAV2 VMA21 VMA22 VPS36 VPS53 VSIG10L2 VSTM2L VSTM4 WDR11 WDR13 WDR38 WDR53 WDR97 WNK3 WNK4 WNT10A WNT11 WNT5B WWOX XIAP XXYLT1 YPEL2 YTHDF2 YWHAZ ZBTB10 ZBTB16 ZBTB46 ZC3H4 ZC3HAV1 ZDBF2 ZDHHC14 ZEB2 ZFHX3 ZFP36L1 ZIC3 ZIM2 ZKSCAN2 ZMYND8 ZNF112 ZNF124 ZNF182 ZNF184 ZNF185 ZNF267 ZNF281 ZNF282 ZNF354A ZNF449 ZNF468 ZNF541 ZNF57 ZNF629 ZNF630 ZNF709 ZNF714 ZNF716 ZNF718 ZNF789 ZNF844 ZNG1E ZNRF1 ZPBP ZSCAN25 ZSWIM2 ZSWIM4 ZSWIM9 ZWINT ZXDA ZXDB ZXDC
